Gene lists read by software from the paper's tables and supplementary files (Rummagene). Names were converted to human gene symbols, whatever the organism studied; row order is not kept.

Genes (17): IFNG CCDC70 TNC ZSCAN4 CSTA PPP1R15A CFAP20DC TNFSF4 PMAIP1 FOS GDF15 DNAH10 SAT1 ATF3 SERPINE1 IFNL1 LIF
Column: pone.0139850.s006.docx-0-Unnamed_0
Caption: had the lowest percentage of reads per CCDS sequence of the 17 gene signature (**S4 Table**)  Log transformed RPKtM values for each of the 17 key genes.(DOCX)  Click here for additional data file

Paper: PMC4592187
